Gene lists read by software from the paper's tables and supplementary files (Rummagene). Names were converted to human gene symbols, whatever the organism studied; row order is not kept.

Genes (43): ALDOC, ALOX15B, AP2A2, APOB, APOD, ATP5F1A, CA2, CALU, CCT5, CD59, CGREF1, CLEC3B, CP, CPD, CTSB, CYB5A, DSC2, ELOC, FOLR1, GC, GLRX3, GNB1, GSS, HSP90AA1, IL6ST, ITLN2, LTF, NAXD, PDCD6IP, PRTN3, PSMA1, RAC2, RAD23A, RBKS, RNASET2, S100A12, SCEL, TAGLN, THY1, TMPRSS11A, VPS29, YWHAG, ZG16B
Column: fvets-10-1247561.nxml--Gene
Caption: upregulated and 83 were downregulated. The relative fold changes are shown in Tables 1, **2**  List of downregulated DEPs in different comparisonsED-3/ED3CALUAP2A2TMPRSS11AIL6STPDCD6IPTHY1CD59LOC100512873LOC100515166SCELAPOBCTSBPRTN3S100A12ELOCFOLR1ATP5F1ARBKSGSSLTFCCT5HSP90AA1APODCLEC3BGCCPDCARKDCA2ALDOCLOC100739218YWHAGDSC2ZG16BALOX15BLOC110260465APLEPSMA1RAC2CGREF1GNB1CPITLN2RNASET2RAD23ACYB5AVPS29GLRX3TRXTAGLN

Paper: PMC10568330
